Gene lists read by software from the paper's tables and supplementary files (Rummagene). Names were converted to human gene symbols, whatever the organism studied; row order is not kept.

Genes (29): APC, ATM, BRAF, CDKN2A, CTNNB1, ERBB4, EZH2, FBXW7, FGFR3, FLT3, GNA11, GNAQ, HNF1A, HRAS, IDH1, IDH2, JAK2, JAK3, KIT, KRAS, NRAS, PIK3CA, PTEN, PTPN11, RB1, SMAD4, STK11, TP53, VHL
Column: CAM4-15-e72474-s001.docx-0-gene

Genes (9): BRAF, EGFR, FGFR1, GNAQ, IDH2, KRAS, NPM1, PTPN11, SMO
Column: CAM4-15-e72474-s001.docx-1-ABL1

Genes (8): ERBB2, FGFR2, GNAS, JAK2, MET, NRAS, RB1, SRC
Column: CAM4-15-e72474-s001.docx-1-AKT1

Genes (8): CDKN2A, ERBB4, FGFR3, HNF1A, JAK3, PDGFRA, RET, STK11
Column: CAM4-15-e72474-s001.docx-1-ALK

Genes (8): CSF1R, FLT3, HRAS, KDR, MPL, PIK3CA, SMAD4, TP53
Column: CAM4-15-e72474-s001.docx-1-APC

Genes (9): CTNNB1, FBXW7, GNA11, IDH1, KIT, NOTCH1, PTEN, SMARCB1, VHL
Column: CAM4-15-e72474-s001.docx-1-ATM

Paper: PMC13778306
